Paper: PMC12733328
Gene lists read by software from the paper's tables and supplementary files (Rummagene). Names were converted to human gene symbols, whatever the organism studied; row order is not kept.

Column: ijms-26-11890.nxml-Table_1-Gene_Symbol
Genes (21): CDH17, COL1A1, COL3A1, COL4A1, CTSK, IGFBP3, MET, MMP1, MMP2, MMP3, MMP9, PLAU, POSTN, PTGS2, SERPINH1, SPARC, SPP1, THBS2, TIMP1, TNFRSF11B, VCAN
